Paper: PMC9984901 (part 2 of 3)
Gene lists read by software from the paper's tables and supplementary files (Rummagene). Names were converted to human gene symbols, whatever the organism studied; row order is not kept.

Column: mmc4.xlsx-Exogenous_coIP_N-Myc_antibody-Gene_names
Caption: Supplementary Table 4
Genes (1185): AAR2, ABCD3, ABCE1, ABCF1, ABCF2, ACAA2, ACACA, ACADM, ACADVL, ACAT1, ACBD3, ACIN1, ACLY, ACO1, ACO2, ACOT7, ACOT9, ACP1, ACTA1, ACTB, ACTG1, ACTL6A, ACTN4, ACTR1A, ACTR2, ADAR, ADH5, ADNP, ADRM1, ADSL, AGK, AGPS, AHCY, AHSA1, AIFM1, AIMP1, AIMP2, AK2, AK4, AKAP8, AKAP8L, AKR7A2, ALDH18A1, ALDH1B1, ALDH3A2, ALDOA, ALDOC, ALYREF, AMBRA1, AMOT, ANP32A, ANXA2, ANXA5, ANXA6, AP1G1, AP1M1, APEX1, API5, APRT, ARCN1, ARF3, ARF4, ARG1, ARHGDIA, ARMCX3, ARPC4, ASNS, ASPH, ATAD3A, ATAD3B, ATIC, ATP1A1, ATP1B3, ATP2A2, ATP5F1A, ATP5F1B, ATP5F1C, ATP5F1D, ATP5MF, ATP5PB, ATP5PD, ATP5PO, ATP6V1G2, ATXN2, ATXN2L, AURKA, AURKB, BAG2, BAG4, BCAS2, BCLAF1, BCOR, BLMH, BLVRA, BLVRB, BOP1, BRIX1, BSG, BTF3L4, BUB3, C1QBP, C8orf33, CA1, CA2, CACYBP, CAD, CALML5, CALR, CALU, CAMK2B, CAMK2D, CAND1, CANX, CAP1, CAPN1, CAPRIN1, CAPZA1, CAPZB, CARHSP1, CARM1, CASP14, CAT, CBR1, CBX3, CCAR2, CCDC47, CCNT1, CCT2, CCT3, CCT4, CCT5, CCT6A, CCT7, CCT8, CD2BP2, CDC37, CDC5L, CDC73, CDK1, CDKN2A, CDSN, CELF1, CENPV, CERS6, CFL1, CHCHD2, CHCHD3, CHD2, CHD4, CHLSN, CHMP4B, CHTF18, CHTOP, CIRBP, CKAP4, CKB, CKMT1A, CLIC1, CLTA, CLTC, CNP, COPA, COPB1, COPE, COX4I1, COX5B, CP, CPNE3, CPSF1, CPSF2, CPSF3, CPSF4, CPSF6, CPSF7, CS, CSDE1, CSE1L, CSNK1A1, CSNK1E, CSNK2A1, CSNK2A2, CSNK2B, CSRP2, CSTA, CSTB, CSTF1, CTBP2, CTNND1, CTPS1, CTR9, CTSD, CTTN, CYB5B, CYB5R3, CYC1, DAP3, DARS1, DAXX, DAZAP1, DBN1, DBT, DCAF7, DCD, DCTN1, DCXR, DDB1, DDOST, DDT, DDX1, DDX17, DDX18, DDX21, DDX23, DDX39A, DDX3X, DDX41, DDX5, DDX6, DEK, DFFA, DHX15, DHX30, DHX38, DHX9, DIS3, DKC1, DLAT, DLD, DLST, DMAP1, DNAJA1, DNAJA2, DNAJB11, DNAJB6, DNAJC11, DNM1L, DNM2, DNTTIP2, DPM1, DR1, DRG1, DSC1, DSC3, DSG1, DSP, DST, DSTN, DUS3L, DYNC1H1, DYNLRB1, ECHS1, ECI1, ECI2, ECM1, EEF1A1, EEF1A2, EEF1B2, EEF1D, EEF1E1, EEF1G, EEF2, EFTUD2, EIF1AX, EIF2S1, EIF2S2, EIF2S3, EIF3A, EIF3B, EIF3C, EIF3D, EIF3E, EIF3F, EIF3G, EIF3H, EIF3I, EIF3L, EIF4A1, EIF4A3, EIF4B, EIF4E, EIF4E2, EIF4G1, EIF4G2, EIF4H, EIF5A, EIF5B, EIF6, ELAVL1, ELOC, EMD, ENO1, EP400, EPB41L2, EPRS1, ERCC1, ERCC4, ERH, ERLIN2, ERP29, ESD, ESF1, ETF1, ETFA, ETFB, EWSR1, EXOSC3, EXOSC4, FABP5, FAF2, FAM120A, FAM120B, FAM162A, FAM168A, FAM76B, FARSA, FARSB, FASN, FAU, FBL, FBLL1, FDXR, FECH, FEN1, FGG, FH, FHL1, FIP1L1, FKBP1A, FKBP3, FKBP4, FLNA, FLNC, FOXK1, FRG1, FSCN1, FUBP1, FUBP3, FUS, FXR1, FYTTD1, G3BP1, G3BP2, GAA, GALK1, GANAB, GAPDH, GAR1, GART, GATA4, GATA6, GATAD2B, GDI1, GDI2, GFPT1, GGCT, GGH, GIGYF2, GLMN, GLO1, GLRX3, GLUD1, GMPS, GNAS, GNB2, GNL3, GOT2, GPI, GPX3, GPX4, GRHPR, GRN, GRWD1, GSK3B, GSPT2, GSR, GSTM2, GSTO1, GSTP1, GTF2F1, GTF2I, GTF3C1, GTF3C2, GTF3C3, GTF3C4, GTF3C5, GTPBP4, H1-0, H1-10, H1-2, H1-4, H2AC18, H2AZ2, H2BC13, H2BC3, H3C1, H4C1, HACD3, HADH, HADHA, HADHB, HAUS6, HBA1, HBB, HBD, HBS1L, HCFC1, HDAC2, HDDC2, HDGF, HDHD5, HEXIM1, HK1, HMGB1, HMGB2, HNRNPA0, HNRNPA1, HNRNPA2B1, HNRNPA3, HNRNPAB, HNRNPC, HNRNPD, HNRNPDL, HNRNPF, HNRNPH1, HNRNPH2, HNRNPH3, HNRNPK, HNRNPL, HNRNPLL, HNRNPM, HNRNPR, HNRNPU, HNRNPUL1, HNRNPUL2, HPRT1, HSD17B10, HSD17B12, HSD17B4, HSDL2, HSP90AA1, HSP90AB1, HSP90B1, HSPA14, HSPA1A, HSPA4, HSPA5, HSPA6, HSPA8, HSPA9, HSPD1, HSPE1, HSPH1, HUWE1, IARS1, IBA57, IDH2, IDH3A, IDH3B, IGF2BP1, IGF2BP3, IGFBP3, IGLL5, IK, IKBKB, IL12RB2, ILF2, ILF3, IMMT, IMPDH2, ING3, INTS12, IPO4, IPO5, IPO9, IQCB1, IQGAP1, IQGAP2, IRS4, IWS1, JPH3, JUP, KATNAL2, KHDRBS1, KHDRBS3, KHSRP, KIF23, KIF5B, KIFC1, KPNA1, KPNA2, KPNA4, KPNA6, KPNB1, KPRP, KRT18, KYAT3, LAMB1, LAMP1, LARP1, LARS1, LAS1L, LBR, LCE1C, LDHA, LDHB, LETM1, LMNA, LMNB1, LMNB2, LONP1, LOX, LRPPRC, LRRC47, LRRC59, LSM12, LSM14A, LSM14B, LTA4H, LUC7L2, LUC7L3, LYAR, LYZ, MAGED2, MAP4, MAP7, MAP7D1, MAPK1, MAPRE1, MARCKS, MARCKSL1, MARK2, MATR3, MAX, MCCC2, MCM3, MCM4, MCM5, MCM6, MCM7, MCRS1, MDH1, MDH2, MDN1, MFAP1, MIF, MLF2, MOV10, MRE11, MRI1, MRPL10, MRPL16, MRPL23, MRPL37, MRPL50, MRPL57, MRPS11, MRPS14, MRPS21, MRPS22, MRPS25, MRPS26, MRPS27, MRPS34, MRPS7, MSH6, MSI1, MSN, MT-CO2, MTA1, MTCH2, MTHFD1, MTHFD1L, MTPN, MTREX, MYBBP1A, MYCN, MYH10, MYH9, MYL12A, MYL6, MYO1B, MYO1C, MYO6, NAA10, NAA15, NACA, NAMPT, NAP1L1, NAP1L4, NARS1, NASP, NAT10, NAV2, NCCRP1, NCLN, NDUFA10, NDUFA12, NDUFA7, NDUFA8, NDUFA9, NDUFB10, NDUFS1, NDUFS2, NDUFS3, NDUFS5, NDUFS7, NDUFS8, NDUFV2, NIFK, NIPSNAP1, NIPSNAP2, NME1, NME2, NOC2L, NOC3L, NOC4L, NOL9, NONO, NOP14, NOP2, NOP56, NOP58, NOSIP, NPEPPS, NPM1, NSF, NSUN2, NTPCR, NUCLEOLIN, NUDC, NUDT21, NUDT5, NUFIP2, NUMA1, NUP153, NUP210, NUP93, NUSAP1, NXF1, OAT, OLA1, ORC5, OTUB1, OTUD4, P4HA1, P4HB, PA2G4, PABPC1, PABPC4, PABPN1, PAICS, PARK7, PARP1, PATL1, PCBP1, PCBP2, PCK2, PCMT1, PCNA, PCNP, PDCD11, PDCD6, PDCD6IP, PDHA1, PDHB, PDIA3, PDIA4, PDIA6, PEBP1, PELO, PEPD, PES1, PFDN2, PFKL, PFKM, PFKP, PFN1, PFN2, PGAM1, PGAM5, PGD, PGK1, PGM1, PGRMC2, PHB1, PHB2, PHF3, PHF6, PHGDH, PIN1, PIN4, PKM, PKP1, PLIN3, PLK1, PLOD1, PLOD2, PLOD3, PLS3, PML, PNN, PNP, POLDIP3, POLR2B, POM121C, POP1, PPHLN1, PPIA, PPIB, PPID, PPIL1, PPIL3, PPP1CA, PPP1CB, PPP1R10, PPP1R13L, PPP2R1A, PPP2R2A, PPP6R3, PRCC, PRDX1, PRDX2, PRDX3, PRDX4, PRDX5, PRDX6, PRIM2, PRKCSH, PRKDC, PRMT1, PRMT5, PRPF19, PRPF31, PRPF4, PRPF6, PRPF8, PRPS1, PRPSAP1, PRRC2A, PRRC2B, PRRC2C, PSAT1, PSMA1, PSMA3, PSMA4, PSMA5, PSMA6, PSMA7, PSMB1, PSMB5, PSMB6, PSMC1, PSMC2, PSMC3, PSMC4, PSMC5, PSMC6, PSMD1, PSMD10, PSMD13, PSMD14, PSMD2, PSMD3, PSME3, PSMG1, PSPC1, PTBP1, PTCD3, PTGES3, PTMA, PUF60, PYCR1, PYCR2, PYCR3, PYGB, PYGL, QPCTL, RAB10, RAB13, RAB1B, RAB2A, RAB5C, RAB6A, RAB7A, RACK1, RAD50, RAI14, RALY, RAMAC, RAN, RANBP1, RANBP2, RANGAP1, RAP1B, RARS1, RBBP4, RBBP7, RBFOX2, RBM10, RBM14, RBM15, RBM22, RBM25, RBM26, RBM27, RBM3, RBM33, RBM39, RBM4, RBM7, RBM8A, RBMS1, RBMX, RCC1, RCC2, RCN1, RDH11, RFC1, RFC2, RFC3, RFC4, RFC5, RNF2, RNH1, RNMT, RNPS1, RO60, RPA1, RPA3, RPL10, RPL10A, RPL11, RPL12, RPL13, RPL13A, RPL14, RPL15, RPL17, RPL18, RPL18A, RPL19, RPL21, RPL22, RPL23, RPL23A, RPL24, RPL26, RPL27, RPL27A, RPL28, RPL29, RPL3, RPL30, RPL31, RPL32, RPL34, RPL35, RPL35A, RPL36, RPL36AL, RPL37A, RPL38, RPL39, RPL4, RPL5, RPL6, RPL7, RPL7A, RPL8, RPL9, RPLP0, RPLP1, RPLP2, RPN1, RPN2, RPS10, RPS11, RPS12, RPS13, RPS14, RPS15, RPS15A, RPS16, RPS17, RPS18, RPS19, RPS2, RPS20, RPS21, RPS23, RPS24, RPS25, RPS26, RPS27, RPS27A, RPS28, RPS29, RPS3, RPS3A, RPS4X, RPS5, RPS6, RPS7, RPS8, RPS9, RPSA, RPTOR, RRBP1, RRM1, RRP1B, RRS1, RSL1D1, RTCB, RTRAF, RUVBL1, RUVBL2, S100A7, S100A8, S100A9, SACK1H, SAFB, SAFB2, SAMHD1, SAMM50, SAP18, SAP30BP, SARNP, SART1, SBSN, SCP2, SCYL1, SDHA, SDHB, SEC16A, SEC22B, SEC23A, SEC61A1, SEC61B, SEC63, SENP3, SERBP1, SERPINB12, SERPINB3, SERPINH1, SET, SETD2, SF1, SF3A3, SF3B1, SF3B2, SF3B3, SF3B4, SF3B6, SFPQ, SFXN1, SFXN3, SFXN4, SHMT1, SHMT2, SLC16A1, SLC1A5, SLC25A1, SLC25A10, SLC25A11, SLC25A12, SLC25A13, SLC25A22, SLC25A24, SLC25A3, SLC25A4, SLC25A5, SLC25A6, SLC27A4, SLC3A2, SLIRP, SLTM, SLU7, SLX4, SLX4IP, SMARCA4, SMARCA5, SMARCC2, SMARCD2, SMARCE1, SMC1A, SMC2, SMC3, SMC4, SMTN, SMU1, SNRNP200, SNRNP40, SNRNP70, SNRPA, SNRPA1, SNRPB, SNRPC, SNRPD1, SNRPD2, SNRPD3, SNRPE, SNRPG, SNU13, SOD1, SON, SPTAN1, SPTBN1, SRI, SRM, SRP14, SRP68, SRP72, SRP9, SRPRB, SRRM2, SRRT, SRSF1, SRSF10, SRSF2, SRSF3, SRSF5, SRSF6, SRSF7, SRSF9, SSB, SSBP1, SSR3, SSR4, SSRP1, ST13, STAU1, STIP1, STMN1, STOML2, STRAP, STT3A, STUB1, SUCLA2, SUCLG1, SUGP2, SUMO1, SUMO2, SUPT16H, SUPT3H, SUPT5H, SUPT7L, SYMPK, SYNCRIP, TAF10, TAF15, TAGLN2, TALDO1, TAOK3, TARDBP, TARS1, TBC1D1, TBCB, TBL1XR1, TCERG1, TCOF1, TCP1, TECR, TEX10, TGM1, TGM3, THRAP3, TIAL1, TIMM23, TIMM44, TIMM50, TKT, TLN1, TMED10, TMED2, TMED9, TMEM33, TMPO, TOMM20, TOMM40, TOP2A, TP53, TP53BP1, TPI1, TPM3, TPM4, TPR, TPT1, TRA2A, TRA2B, TRAP1, TRIM21, TRIM28, TRIM33, TRIP13, TRMT10C, TRMT1L, TRRAP, TSFM, TSLIG2, TSLIG3A, TSLIG3B, TSPO, TUBA1A, TUBA1B, TUBA1C, TUBAL3, TUBB, TUBB2A, TUBB2B, TUBB3, TUBB4A, TUBB4B, TUBB6, TUBB8, TUFM, TXLNA, TXN, TXNDC5, U2AF1, U2AF2, U2SURP, UBA1, UBAP2L, UBE2I, UBE2L3, UBE2V1, UBR5, UBXN1, UCHL1, UPF1, UQCRC1, UQCRC2, USP7, UTP14A, VAPA, VAPB, VARS1, VAT1, VCL, VCP, VDAC1, VDAC2, VDAC3, VEZT, VIM, VIRMA, VPS4A, WAPL, WARS1, WDR12, WDR33, WDR5, WDR77, WDR82, WRNIP1, WSCD2, WTAP, XPO1, XRCC5, XRCC6, XRN2, YARS1, YBX1, YBX3, YEATS4, YLPM1, YTHDC1, YTHDF2, YTHDF3, YWHAB, YWHAE, YWHAG, YWHAH, YWHAQ, YWHAZ, YY1, ZC3H11A, ZC3HAV1, ZFR, ZNF207, ZNF326, ZNF346, ZNF638, ZNF91, ZW10

Column: mmc5.xlsx-Exogenous_coIP_using_Flag_beads-Unnamed_2
Caption: Supplementary Table 5
Genes (1184): AATF, ABCE1, ABCF1, ABCF2, ABLIM1, ACAP2, ACIN1, ACLY, ACOT9, ACP1, ACSL3, ACTA1, ACTL6A, ACTN1, ACTR1A, ADAR, ADNP, AFG2B, AGK, AGO2, AHCTF1, AHSA1, AIFM1, AIMP1, AIMP2, AKAP13, AKAP8, AKAP8L, ALKBH2, ALYREF, ANK3, ANXA2, AP2B1, AP3B2, AP3D1, APEX1, APOA1, APOA4, APOC3, APOOL, AQR, ARF3, ARG1, ARGLU1, ARHGAP42, ARHGEF10, ARHGEF2, ARID1A, ASPH, ASPM, ATAD3A, ATAD3B, ATP1A1, ATP2A2, ATP5F1A, ATP5F1B, ATP5F1C, ATP5PO, ATXN2, ATXN2L, AURKA, AURKB, BAG2, BAG3, BCAS2, BCLAF1, BCR, BMS1, BOLA2, BOP1, BRD7, BRIX1, BUB3, BUD13, BUD31, BYSL, C1QBP, C1orf35, C3, CAD, CALML5, CALU, CAPN1, CAPRIN1, CAPZA1, CAPZB, CAT, CBX3, CBX5, CC2D1A, CCAR1, CCAR2, CCDC12, CCDC124, CCDC47, CCDC85B, CCDC86, CCDC88A, CCDC88C, CCT2, CCT3, CCT4, CCT5, CCT6A, CCT7, CCT8, CD2BP2, CDC40, CDC42, CDC5L, CDC73, CDK1, CDK9, CEBPZ, CEP170, CEP350, CEP44, CEP70, CFAP20, CFL1, CHAMP1, CHCHD3, CHD4, CHEK1, CHERP, CHTOP, CIRBP, CIRSR, CKAP4, CKAP5, CLASP2, CLK2, CLNS1A, CMAS, CMBL, CMSS1, CNBP, CNP, COPA, COPB1, COPG1, COPRS, CORO1C, COXFA4, CPNE2, CPSF1, CPSF2, CPSF3, CPSF4, CPSF6, CPSF7, CPT1A, CREBBP, CRIP2, CRNKL1, CSDE1, CSNK1A1, CSNK1D, CSNK2A1, CSNK2B, CSTA, CTC1, CTNND1, CTSB, CUL1, CWC15, CWC25, CYC1, CYFIP1, DAP3, DARS1, DARS2, DAZAP1, DBN1, DCAF7, DCTN1, DCTN2, DCX, DDB1, DDX1, DDX10, DDX17, DDX18, DDX20, DDX21, DDX23, DDX24, DDX27, DDX39A, DDX39B, DDX3X, DDX3Y, DDX41, DDX46, DDX47, DDX49, DDX5, DDX50, DDX52, DDX54, DDX56, DDX6, DECR1, DEK, DHX15, DHX30, DHX36, DHX37, DHX38, DHX57, DHX8, DHX9, DIMT1, DKC1, DLAT, DMAP1, DNAJA1, DNAJA2, DNAJA3, DNAJB11, DNAJC11, DNAJC2, DNAJC8, DNAJC9, DNMT1, DOCK4, DOCK7, DPF2, DPM1, DPYSL2, DRG1, DSC1, DSG1, DSP, DSTN, DYNC1H1, DYNC1LI2, EBNA1BP2, EDF1, EEF1A1, EEF1A2, EEF1B2, EEF1D, EEF1E1, EEF1G, EEF2, EEFSEC, EFTUD2, EIF2A, EIF2AK2, EIF2B5, EIF2S1, EIF2S2, EIF2S3, EIF3A, EIF3B, EIF3C, EIF3D, EIF3G, EIF3I, EIF4A1, EIF4A3, EIF4B, EIF4G1, EIF5A, EIF5B, EIF6, ELAVL1, ELAVL3, ELAVL4, ELP3, EMD, EMG1, EMILIN1, EML4, ENO1, EP300, EP400, EPB41, EPB41L3, EPRS1, ERAL1, ERCC3, ERH, ERLIN2, EWSR1, EXOSC10, EXOSC2, EXOSC3, EXOSC4, EXOSC5, EXOSC6, EXOSC7, EXOSC9, F2, FAF2, FAM120A, FAM133B, FAR1, FARSA, FARSB, FAU, FBL, FBXW7, FEN1, FGA, FHL1, FIP1L1, FKBP3, FKBP8, FLII, FLNA, FMR1, FRG1, FSD1, FTSJ3, FUBP1, FUBP3, FUS, FXR1, FXR2, FYTTD1, G3BP1, GAPDH, GAR1, GART, GATAD2B, GLYR1, GNB1, GNL2, GNL3, GOLGA3, GPATCH11, GPATCH4, GPR50, GPX4, GRWD1, GSK3B, GSPT1, GTF2I, GTF3C1, GTF3C2, GTF3C3, GTF3C4, GTF3C5, GTPBP1, GTPBP4, GULP1, H1-0, H1-10, H1-2, H1-3, H1-5, H2AC18, H2AZ2, H3-3A, H4C1, HACD3, HADHA, HADHB, HAND2, HBS1L, HCFC1, HCFC2, HDAC2, HDLBP, HDX, HELLS, HJURP, HLTF, HMGB2, HMGB3, HNRNPA0, HNRNPA1, HNRNPA2B1, HNRNPA3, HNRNPAB, HNRNPC, HNRNPD, HNRNPDL, HNRNPF, HNRNPH1, HNRNPH2, HNRNPH3, HNRNPK, HNRNPL, HNRNPLL, HNRNPM, HNRNPR, HNRNPU, HNRNPUL1, HNRNPUL2, HP1BP3, HSD17B12, HSD17B4, HSP90AA1, HSP90AB1, HSP90B1, HSPA12A, HSPA14, HSPA1A, HSPA2, HSPA4, HSPA4L, HSPA5, HSPA8, HSPA9, HSPB1, HSPD1, HSPH1, HUWE1, IARS1, IDH2, IFI16, IGF2BP3, IK, IKBKG, ILF2, ILF3, IMMT, IMP4, IMPDH2, INA, IPO8, IQGAP1, IQGAP3, ISY1, IVNS1ABP, JAK1, JUP, KARS1, KAT5, KEAP1, KHDRBS1, KHDRBS3, KHSRP, KIDINS220, KIF21A, KIF22, KIF2A, KIF2C, KIF4A, KIF5B, KIF5C, KLC1, KPNA2, KPNB1, KPRP, KRI1, KRR1, KTN1, LACTB, LARP1, LARP4B, LARP7, LARS1, LAS1L, LBR, LDHB, LGALS1, LGALS3BP, LIG3, LIMA1, LMNA, LMNB1, LMNB2, LRPPRC, LRRC47, LRRC59, LSM10, LSM11, LSM14A, LSM14B, LTBP1, LTF, LUC7L2, LUC7L3, LYAR, LYN, MAB21L2, MACROH2A1, MACROH2A2, MAGOHB, MAK16, MAP1B, MAP2, MAP4, MAP4K4, MAP7, MAP7D1, MAPK6, MAT2A, MATR3, MAX, MBD3, MCM3, MCM4, MCM5, MCM6, MCM7, MCRIP1, MCRS1, MDN1, METAP2, METTL13, MFAP1, MGA, MKI67, MOB2, MOV10, MRE11, MRPL13, MRPL14, MRPL15, MRPL16, MRPL22, MRPL24, MRPL27, MRPL37, MRPL39, MRPL4, MRPL43, MRPL58, MRPL9, MRPS11, MRPS15, MRPS16, MRPS18B, MRPS2, MRPS22, MRPS23, MRPS25, MRPS27, MRPS28, MRPS31, MRPS34, MRPS35, MRPS5, MRPS7, MRPS9, MRTO4, MSH2, MSI2, MTA1, MTA2, MTCH1, MTCH2, MTDH, MTHFD1, MTHFD1L, MTHFD2, MTMR14, MTPAP, MTREX, MYBBP1A, MYCN, MYEF2, MYH10, MYH9, MYL12A, MYL6, MYO1B, MYO9B, NAMPT, NAP1L1, NAP1L4, NARS1, NAT10, NCAPD3, NCAPG2, NCBP1, NCBP2, NCOA5, NCOR1, NDFIP1, NDUFA10, NDUFA12, NDUFS1, NDUFS2, NDUFS3, NDUFV1, NEFL, NEFM, NES, NFIB, NFIC, NFIX, NFXL1, NHP2, NIFK, NKAP, NKAPD1, NKRF, NLE1, NLRP10, NMT1, NOC2L, NOC3L, NOL10, NOL6, NOL7, NONO, NOP14, NOP16, NOP2, NOP53, NOP56, NOP58, NPM1, NSA2, NSUN2, NSUN5, NT5C2, NTPCR, NUCLEOLIN, NUDT21, NUFIP2, NUMA1, NUP153, NUP93, NUSAP1, NXF1, ODR4, OGT, OTUD4, P4HB, PA2G4, PABPC1, PABPC4, PABPN1, PAICS, PARK7, PARP1, PAXBP1, PBRM1, PCBP1, PCBP2, PCMT1, PCNA, PCNP, PDCD11, PDF, PDIA6, PDLIM7, PELO, PES1, PFDN2, PFKFB2, PFKFB3, PFKM, PFKP, PFN2, PGAM5, PHB1, PHB2, PHF5A, PHF6, PHGDH, PHOX2A, PHRF1, PIP, PKM, PLCB4, PLEC, PLG, PLPBP, PLRG1, PNMA2, PNN, PNO1, PNPLA6, POGZ, POLDIP3, POLR1E, POLR2A, POLR2B, POLR2C, POLR2E, POLRMT, POP1, PPAN, PPHLN1, PPIA, PPIB, PPIE, PPIG, PPIH, PPIL1, PPIL4, PPM1A, PPM1B, PPM1G, PPP1CC, PPP1R10, PPP2CA, PPP2R2A, PPP6R3, PQBP1, PRDX1, PRDX2, PRDX4, PRDX6, PRKDC, PRKRA, PRMT1, PRMT5, PRP4K, PRPF19, PRPF3, PRPF31, PRPF38A, PRPF38B, PRPF4, PRPF40A, PRPF6, PRPF8, PRPH, PRPS1, PRPSAP1, PRRC2A, PRRC2C, PRSS12, PRUNE2, PSIP1, PSMA1, PSMA4, PSMA6, PSMA7, PSMB5, PSMB6, PSMC1, PSMC2, PSMC3, PSMC4, PSMC5, PSMC6, PSMD1, PSMD11, PSMD13, PSMD2, PSMD3, PSMD4, PSMD6, PSPC1, PTBP1, PTCD3, PTDSS1, PTGES3, PTPMT1, PTS, PUF60, PUM3, PWP1, PWP2, PYCR1, PYCR3, PYM1, RAB39A, RAC1, RACK1, RAD21, RAD50, RAI1, RAI14, RALY, RAN, RANBP1, RANBP2, RANBP9, RARS1, RB1CC1, RBBP4, RBBP6, RBFOX2, RBM10, RBM12B, RBM14, RBM15, RBM17, RBM19, RBM22, RBM25, RBM27, RBM28, RBM3, RBM34, RBM39, RBM4, RBM5, RBM6, RBM8A, RBMX, RCC2, RCL1, RCN2, RECQL, REPIN1, RFC1, RFC2, RFC3, RFC4, RFC5, RHOT1, RIF1, RING1, RIOK1, RIOX2, RMND5A, RNH1, RNPS1, RO60, ROCK1, RP9, RPA1, RPF2, RPL10, RPL10A, RPL11, RPL12, RPL13, RPL13A, RPL14, RPL15, RPL17, RPL18, RPL18A, RPL19, RPL21, RPL22, RPL23, RPL23A, RPL24, RPL26, RPL27, RPL27A, RPL28, RPL29, RPL3, RPL30, RPL31, RPL32, RPL34, RPL35, RPL35A, RPL36, RPL36AL, RPL37A, RPL38, RPL39, RPL4, RPL5, RPL6, RPL7, RPL7A, RPL7L1, RPL8, RPL9, RPLP0, RPN1, RPS10, RPS11, RPS12, RPS13, RPS14, RPS15, RPS15A, RPS16, RPS17, RPS18, RPS19, RPS2, RPS20, RPS23, RPS24, RPS25, RPS26, RPS27, RPS27A, RPS28, RPS3, RPS3A, RPS4X, RPS5, RPS6, RPS7, RPS8, RPS9, RPSA, RPUSD2, RRBP1, RRP1, RRP12, RRP15, RRP1B, RRP7A, RRP9, RRS1, RSL1D1, RTCB, RTRAF, RUVBL1, RUVBL2, SACK1D, SAFB, SAFB2, SAMD1, SAMM50, SAP18, SART1, SBSN, SCAF1, SCAF4, SCAMP3, SCCPDH, SCNM1, SCYL2, SDHA, SDHB, SEH1L, SENP3, SERBP1, SERPINH1, SF1, SF3A1, SF3A2, SF3A3, SF3B1, SF3B2, SF3B3, SF3B4, SF3B5, SF3B6, SFPQ, SFSWAP, SFXN3, SGPL1, SHMT2, SIN3A, SKA1, SKI, SLAIN2, SLC16A1, SLC25A1, SLC25A10, SLC25A11, SLC25A12, SLC25A13, SLC25A19, SLC25A22, SLC25A24, SLC25A3, SLC25A4, SLC25A5, SLC25A6, SLC27A4, SLC3A2, SLC4A1AP, SLC8A3, SLIRP, SLTM, SMAD2, SMARCA4, SMARCA5, SMARCB1, SMARCC1, SMARCC2, SMARCD1, SMARCE1, SMC1A, SMC2, SMC3, SMC4, SMC6, SMCHD1, SMN1, SMNDC1, SMU1, SND1, SNRNP200, SNRNP40, SNRNP70, SNRPA1, SNRPB, SNRPB2, SNRPD1, SNRPD2, SNRPD3, SNU13, SNW1, SON, SPIN1, SPIN2B, SPIN3, SPIN4, SPINDOC, SPTAN1, SPTBN1, SREK1IP1, SRM, SRP14, SRP9, SRPK1, SRPRB, SRRM2, SRRT, SRSF1, SRSF10, SRSF2, SRSF3, SRSF5, SRSF6, SRSF7, SRSF9, SSB, SSBP1, SSR1, SSR4, SSRP1, STAU1, STAU2, STK38, STK38L, STMN2, STN1, STOM, STRAP, SUB1, SUGP1, SUGP2, SUN2, SUPT16H, SUPT20H, SURF6, SVIL, SYBU, SYF2, SYNCRIP, SYNE1, SYNPO2, TAB1, TAF12, TAF15, TAF4, TAF5L, TAF6L, TARDBP, TARS2, TASOR2, TBL2, TBL3, TCEA1, TCERG1, TCF12, TCOF1, TCP1, TDRD5, TECR, TERF2, TET2, TFAM, TFAP2B, TFB1M, TFCP2, TFG, TFIP11, TFRC, TGM3, THOC1, THOC2, THOC3, THOC6, THRAP3, TMEM33, TMOD1, TMOD3, TMPO, TNRC6B, TOP1, TOP2A, TP53, TP53BP1, TPI1, TPR, TRA2A, TRA2B, TRAF4, TRIM21, TRIM25, TRIM28, TRIO, TRRAP, TSLIG3A, TSLIG3B, TSPYL5, TSR1, TSSC4, TUB, TUBA1A, TUBB, TUBB2B, TUBB3, TUBB8, TUBG1, TUFM, TXLNA, TXN, U2AF1, U2AF2, U2SURP, UBA52, UBAP2L, UBR5, UBXN1, UCHL1, UGDH, UHRF1, UPF1, UPF2, UPF3B, UQCRC2, USF1, USP11, USP39, USP7, UTP15, UTP4, UTP6, VAPB, VARS1, VCP, VDAC2, VDAC3, VEZF1, VIM, VPS4A, VPS72, VRK1, WBP11, WDR11, WDR12, WDR17, WDR18, WDR26, WDR3, WDR33, WDR36, WDR43, WDR5, WDR74, WDR77, WIZ, WTAP, WWP2, XAB2, XRCC5, XRCC6, XRN2, YBX1, YLPM1, YPEL5, YTHDF2, YWHAB, YWHAE, YWHAG, YWHAH, YWHAQ, YWHAZ, ZBED5, ZC2HC1A, ZC3H11A, ZC3H13, ZC3H15, ZC3HAV1, ZCCHC17, ZCCHC8, ZNF148, ZNF207, ZNF326, ZNF358, ZNF512, ZNF598, ZNF638, ZNF768, ZRANB2

Column: mmc5.xlsx-Endogenous_Nmyc_coIP-Unnamed_2
Caption: Supplementary Table 5
Genes (1534): AARS1, AATF, ABCE1, ABCF1, ABCF2, ABI2, ABLIM1, ACAT1, ACIN1, ACLY, ACOT7, ACP1, ACSL3, ACTL6A, ACTN1, ACVR2A, ADAR, ADNP, AGAP3, AGO1, AGO2, AGO3, AHCY, AHNAK, AIFM1, AIMP1, AIMP2, AKAP8, AKAP8L, AKAP9, ALDH18A1, ALDOA, ALKBH2, ALYREF, ANK3, ANP32A, ANP32B, ANP32E, ANXA2, ANXA5, ANXA7, AP2A1, AP2A2, AP2B1, AP2M1, AP2S1, AP3D1, APEX1, API5, APOBEC3F, AQR, ARCN1, ARF3, ARF4, ARFGAP1, ARHGAP32, ARHGDIA, ARHGEF2, ARID1A, ARID1B, ARL8B, ASCC2, ASCC3, ASF1A, ASPH, ASS1, ATAD3A, ATAD3B, ATP2A2, ATP5F1A, ATP5F1B, ATP5F1C, ATP5MF, ATP5PB, ATP5PD, ATP5PO, ATXN2, ATXN2L, AUTS2, B3GAT3, BAG4, BAIAP2, BANF1, BASP1, BAZ1A, BAZ1B, BBX, BCAS2, BCKDK, BCLAF1, BMS1, BOP1, BRIX1, BRPF1, BUB3, BUD13, BUD31, BYSL, C19orf53, C1QBP, C1orf35, C8orf33, CAD, CALML5, CALR, CALU, CAMK2D, CAMK2G, CAND1, CANX, CAPRIN1, CAPZA1, CAPZB, CASC3, CBX3, CBX4, CBX5, CBX8, CC2D1A, CCAR1, CCAR2, CCDC124, CCDC137, CCDC47, CCDC80, CCDC86, CCT2, CCT3, CCT4, CCT5, CCT6A, CCT7, CCT8, CD2BP2, CDC40, CDC5L, CDC73, CDCA8, CDK1, CDK13, CDK5RAP2, CDK9, CDKN2AIP, CEBPZ, CELF1, CENPV, CEP170, CEP44, CEP85, CFAP20, CFDP1, CFL1, CGGBP1, CHAF1B, CHAMP1, CHD2, CHD4, CHD7, CHERP, CHGB, CHLSN, CHTOP, CIRBP, CISD1, CKAP4, CKAP5, CKB, CKMT1A, CLPB, CLTC, CMAS, CMSS1, CMTR1, CNBP, CNN3, CNOT1, CNP, COPA, COPB1, COPB2, COPE, COPG1, CORO1C, COX4I1, COXFA4, CPEB4, CPSF1, CPSF2, CPSF3, CPSF4, CPSF6, CPSF7, CRKL, CRMP1, CRNKL1, CS, CSDE1, CSE1L, CSNK1A1, CSNK1E, CSNK2A1, CSNK2B, CSRP1, CSRP2, CSTF3, CTCF, CTNND1, CTPS1, CTTN, CUL1, CYB5R3, CYC1, CYFIP1, DAP3, DARS1, DAZAP1, DBN1, DBR1, DCAF13, DCAF7, DCD, DCLK1, DCTN2, DCX, DCXR, DDB1, DDOST, DDX1, DDX10, DDX17, DDX18, DDX21, DDX23, DDX24, DDX27, DDX28, DDX31, DDX39A, DDX3X, DDX3Y, DDX42, DDX46, DDX47, DDX49, DDX5, DDX50, DDX51, DDX52, DDX54, DDX55, DDX56, DDX6, DEK, DHX15, DHX16, DHX29, DHX30, DHX36, DHX37, DHX38, DHX40, DHX57, DHX9, DIDO1, DIMT1, DKC1, DKK1, DLAT, DLST, DLX6, DMAP1, DNAJA1, DNAJA2, DNAJA3, DNAJC11, DNAJC13, DNAJC9, DNM2, DNMT1, DNMT3A, DNTTIP1, DOCK7, DPF2, DPM1, DPT, DPYSL2, DPYSL3, DPYSL5, DRAP1, DRG1, DSC1, DSG1, DSP, DSTN, DUT, DYNC1H1, DYNLL1, EBNA1BP2, EDC4, EEF1A1, EEF1A2, EEF1B2, EEF1D, EEF1E1, EEF1G, EEF2, EFTUD2, EIF2A, EIF2AK2, EIF2B4, EIF2B5, EIF2S1, EIF2S2, EIF2S3, EIF3A, EIF3B, EIF3C, EIF3D, EIF3E, EIF3F, EIF3I, EIF3J, EIF3K, EIF3L, EIF3M, EIF4A1, EIF4A3, EIF4B, EIF4E, EIF4E2, EIF4G1, EIF4G2, EIF5A, EIF5B, EIF6, ELAVL1, ELAVL2, ELAVL3, ELAVL4, ELOA, ELOB, ELOC, EMD, EMG1, EMILIN1, EML4, ENO1, EP400, EPRS1, ERAL1, ERH, ERI1, ERLIN1, ERP29, ESCO2, ESF1, ETF1, EWSR1, EXD2, EXOSC10, EXOSC2, EXOSC3, EXOSC4, EXOSC5, EXOSC6, EXOSC7, EXOSC8, EXOSC9, EZR, FABP5, FAM111B, FAM120A, FAM120B, FAM120C, FAM168A, FAM76B, FAM91A1, FARP1, FARSA, FARSB, FASN, FASTKD2, FAU, FBL, FCF1, FEN1, FHL1, FIP1L1, FKBP3, FKBP4, FLNA, FLOT1, FLOT2, FMNL2, FMR1, FNBP1L, FRG1, FSCN1, FSD1, FTSJ3, FUBP1, FUBP3, FUS, FXR1, FXR2, G3BP1, G3BP2, GADD45GIP1, GANAB, GAP43, GAPDH, GAR1, GATA2, GATA3, GATAD2B, GDI1, GDI2, GEMIN5, GIGYF2, GLO1, GLUD1, GLYR1, GNAO1, GNB1, GNL2, GNL3, GNL3L, GOLGA2, GOT2, GPATCH11, GPATCH4, GPBP1, GPR50, GRB2, GREM1, GRN, GRSF1, GRWD1, GSPT2, GSTP1, GTF2E1, GTF2E2, GTF2F2, GTF2I, GTF3C1, GTF3C2, GTF3C3, GTF3C4, GTF3C5, GTPBP1, GTPBP10, GTPBP4, H1-0, H1-10, H1-2, H1-3, H1-4, H1-5, H2AX, H2AZ2, H3-3A, H3C1, H4C1, HACD3, HADHA, HADHB, HAND1, HAND2, HARS1, HBS1L, HCFC1, HDAC1, HDAC2, HDGF, HDLBP, HEATR1, HELZ, HK1, HLTF, HMBOX1, HMGA1, HMGB1, HMGB2, HMGB3, HMGN2, HMMR, HNRNPA0, HNRNPA1, HNRNPA2B1, HNRNPA3, HNRNPAB, HNRNPC, HNRNPD, HNRNPDL, HNRNPF, HNRNPH1, HNRNPH2, HNRNPH3, HNRNPK, HNRNPL, HNRNPLL, HNRNPM, HNRNPR, HNRNPU, HNRNPUL1, HNRNPUL2, HOXC4, HOXC8, HOXC9, HP1BP3, HSD17B10, HSD17B11, HSD17B12, HSP90AA1, HSP90AB1, HSP90B1, HSPA1A, HSPA4, HSPA5, HSPA8, HSPA9, HSPB1, HSPD1, HSPE1, HSPH1, HUWE1, HYOU1, IARS1, IDH2, IFI16, IFIT5, IGF2, IGF2BP3, IGFBP3, IGHMBP2, IK, ILF2, ILF3, IMMT, IMP3, IMP4, IMPDH2, INA, INSM2, IPO7, IQGAP1, ISG20L2, ISOC1, JUP, KARS1, KCNAB2, KCTD12, KCTD3, KEAP1, KHDRBS1, KHDRBS3, KHSRP, KIF1A, KIF21A, KIF22, KIF2A, KIF2C, KIF3A, KIF5B, KIF5C, KIFC1, KLC1, KLF12, KLHL12, KNOP1, KPNA2, KPNB1, KRI1, KRR1, KRTAP11-1, KRTAP9-9, KTN1, LACTB, LANCL1, LARP1, LARP1B, LARP4, LARP4B, LARP7, LARS1, LAS1L, LASP1, LBR, LDHB, LENG8, LGALS1, LGALS3, LGALS3BP, LIG3, LIMA1, LLPH, LMNA, LMNB1, LMNB2, LONP1, LRPPRC, LRRC40, LRRC47, LRRC59, LSG1, LSM12, LSM14A, LSM14B, LTV1, LUC7L, LUC7L2, LUC7L3, LYAR, LYN, MAB21L2, MACROH2A1, MACROH2A2, MAK16, MAP1B, MAP2, MAP4, MAP4K4, MAP6, MAP7, MAP7D1, MAPK1, MARCKS, MARK2, MATR3, MAX, MAZ, MBD3, MCM2, MCM3, MCM4, MCM5, MCM6, MCM7, MCRIP1, MDC1, MDH2, MDK, ME2, MEIS2, MEX3A, MEX3C, MEX3D, MFAP1, MGST3, MIF, MKI67, MMP3, MOGS, MORC2, MORF4L1, MORF4L2, MOV10, MPHOSPH10, MPLKIP, MRE11, MRM1, MRM3, MRPL1, MRPL11, MRPL12, MRPL13, MRPL14, MRPL15, MRPL16, MRPL17, MRPL18, MRPL19, MRPL2, MRPL20, MRPL21, MRPL22, MRPL23, MRPL24, MRPL27, MRPL28, MRPL3, MRPL30, MRPL37, MRPL38, MRPL39, MRPL4, MRPL40, MRPL41, MRPL43, MRPL44, MRPL45, MRPL46, MRPL47, MRPL48, MRPL49, MRPL50, MRPL52, MRPL54, MRPL55, MRPL58, MRPL9, MRPS10, MRPS11, MRPS12, MRPS14, MRPS15, MRPS16, MRPS17, MRPS18A, MRPS18B, MRPS2, MRPS21, MRPS22, MRPS23, MRPS24, MRPS25, MRPS26, MRPS27, MRPS28, MRPS31, MRPS33, MRPS34, MRPS35, MRPS5, MRPS6, MRPS7, MRPS9, MRTO4, MSH2, MSH3, MSH6, MSI1, MSI2, MTA1, MTA2, MTCH2, MTCL3, MTDH, MTERF3, MTHFD1, MTHFD1L, MTPAP, MTREX, MUS81, MYBBP1A, MYCN, MYEF2, MYH10, MYH9, MYL12A, MYL6, MYL6B, MYO1B, NACA, NAMPT, NAP1L1, NARS1, NASP, NAT10, NCBP1, NCBP2, NCKAP1, NCOA5, NDUFA10, NDUFA13, NDUFA5, NDUFA8, NDUFA9, NDUFB4, NDUFS1, NDUFS2, NDUFS3, NDUFS5, NDUFS7, NEFL, NEFM, NELFA, NELFE, NEMF, NES, NFIB, NFIC, NFXL1, NGDN, NGRN, NHP2, NIFK, NIP7, NIPSNAP1, NIPSNAP2, NKRF, NME1, NME2, NME4, NMT1, NOA1, NOC2L, NOC3L, NOC4L, NOL10, NOL6, NOL7, NOL9, NOLC1, NONO, NOP10, NOP14, NOP16, NOP2, NOP53, NOP56, NOP58, NOP9, NPM1, NPM3, NSA2, NSD2, NSUN2, NSUN4, NSUN5, NTHL1, NTPCR, NUCLEOLIN, NUDT16L1, NUDT21, NUDT5, NUFIP2, NUMA1, NUP153, NUP93, NUSAP1, NXF1, NXT1, OGT, OLFM1, ORC5, OTUD4, P4HB, PA2G4, PABPC1, PABPC4, PABPN1, PAICS, PAIP1, PAK1IP1, PAM16, PARK7, PARP1, PARP2, PATL1, PATZ1, PCBP1, PCBP2, PCID2, PCK2, PCMT1, PCNA, PDCD11, PDCD4, PDHB, PDIA3, PDIA4, PDIA6, PDS5A, PEBP1, PELO, PELP1, PES1, PFDN2, PFKM, PFKP, PFN1, PFN2, PGAM1, PGAM5, PGD, PGK1, PHB1, PHB2, PHC2, PHF5A, PHF6, PHGDH, PHIP, PHOX2A, PHOX2B, PINX1, PKM, PKP2, PKP4, PLCB4, PLEKHA5, PLEKHA6, PLRG1, PNMA2, PNN, PNO1, PNP, PNPLA6, POGZ, POLDIP3, POLR1C, POLR1E, POLR1G, POLR2A, POLR2B, POLR2C, POLR2E, POLR2H, POLR2I, POLR2J, POLR2L, POLRMT, POP1, PPA1, PPAN, PPHLN1, PPIA, PPIB, PPIH, PPIL1, PPP1CA, PPP1CB, PPP1R10, PPP2CA, PPP2R1A, PPP2R2A, PRC1, PRCC, PRDX1, PRDX2, PRDX3, PRDX4, PRDX6, PRKDC, PRKRA, PRMT1, PRMT3, PRMT5, PRP4K, PRPF19, PRPF3, PRPF31, PRPF38A, PRPF4, PRPF40A, PRPF6, PRPF8, PRPH, PRPS1, PRR3, PRRC2A, PRRC2B, PRRC2C, PRSS12, PSIP1, PSMA1, PSMA3, PSMA6, PSMA7, PSMC1, PSMC2, PSMC3, PSMC5, PSMC6, PSMD11, PSMD12, PSMD2, PSMD3, PSMD6, PSPC1, PTBP1, PTBP3, PTCD1, PTCD3, PTDSS1, PTGES3, PTRH2, PUF60, PUM1, PUM2, PUM3, PURA, PURB, PUS7, PWP1, PWP2, PXDN, PYCR1, PYCR3, PYM1, QKI, RAB10, RAB1B, RAB5C, RAB6A, RAB7A, RAC1, RACK1, RAD21, RAD50, RAE1, RAI1, RALY, RAMAC, RAN, RANBP1, RAP1B, RARS1, RAVER1, RBBP4, RBBP6, RBFOX2, RBM10, RBM12B, RBM14, RBM15, RBM17, RBM19, RBM22, RBM25, RBM27, RBM28, RBM3, RBM33, RBM34, RBM38, RBM39, RBM4, RBM42, RBM45, RBM4B, RBM6, RBM7, RBM8A, RBMS1, RBMX, RBMX2, RBMXL1, RBPJ, RC3H1, RC3H2, RCC1, RCC1L, RCC2, RCL1, RCN1, RCN2, RCN3, RECQL, REPIN1, RERE, RFC1, RFC2, RFC3, RFC4, RFC5, RHOT1, RING1, RIOX1, RIOX2, RNMT, RNPS1, RO60, RPA1, RPA2, RPA3, RPF2, RPL10, RPL10A, RPL11, RPL12, RPL13, RPL13A, RPL14, RPL15, RPL17, RPL18, RPL18A, RPL19, RPL21, RPL22, RPL23, RPL23A, RPL24, RPL26, RPL26L1, RPL27, RPL27A, RPL28, RPL29, RPL3, RPL30, RPL31, RPL32, RPL34, RPL35, RPL35A, RPL36, RPL36A, RPL37A, RPL38, RPL39, RPL4, RPL5, RPL6, RPL7, RPL7A, RPL7L1, RPL8, RPL9, RPLP0, RPLP1, RPLP2, RPN1, RPN2, RPP30, RPS10, RPS11, RPS12, RPS13, RPS14, RPS15, RPS15A, RPS16, RPS17, RPS18, RPS19, RPS19BP1, RPS2, RPS20, RPS21, RPS23, RPS24, RPS25, RPS26, RPS27, RPS27A, RPS28, RPS29, RPS3, RPS3A, RPS4X, RPS5, RPS6, RPS7, RPS8, RPS9, RPSA, RPUSD3, RPUSD4, RRBP1, RRP1, RRP12, RRP15, RRP1B, RRP7A, RRS1, RSBN1, RSBN1L, RSF1, RSL1D1, RTCA, RTCB, RTN4, RTRAF, RUVBL1, RUVBL2, RWDD4, S100A9, SAFB, SAFB2, SAMD1, SAP18, SARS2, SART1, SART3, SCAF8, SCCPDH, SCG2, SCMH1, SCYL1, SDAD1, SDCBP, SDHA, SDHB, SEC13, SEC16A, SEC22B, SEC23A, SEC23B, SEC24A, SEC24B, SEC61B, SEMA3C, SENP3, SERBP1, SERPINB3, SERPINH1, SET, SF1, SF3A1, SF3A2, SF3A3, SF3B1, SF3B2, SF3B3, SF3B4, SF3B5, SF3B6, SFPQ, SFRP1, SFXN1, SGPL1, SH3GL1, SHMT1, SHMT2, SKP1, SLAIN2, SLBP, SLC25A1, SLC25A10, SLC25A11, SLC25A12, SLC25A13, SLC25A22, SLC25A3, SLC25A4, SLC25A5, SLC25A6, SLIRP, SLTM, SLX9, SMARCA4, SMARCA5, SMARCB1, SMARCC1, SMARCC2, SMARCD1, SMARCD2, SMARCE1, SMC1A, SMC2, SMC3, SMC4, SMCHD1, SMN1, SMNDC1, SMU1, SND1, SNRNP200, SNRNP40, SNRNP70, SNRPA, SNRPA1, SNRPB, SNRPB2, SNRPC, SNRPD1, SNRPD2, SNRPD3, SNRPE, SNRPF, SNRPG, SNU13, SNW1, SNX18, SNX9, SOD1, SON, SORBS2, SPATS2, SPATS2L, SPOP, SPOUT1, SPTAN1, SPTBN1, SRBD1, SRM, SRP14, SRP54, SRP68, SRP72, SRP9, SRPK1, SRPK2, SRPRA, SRPRB, SRRM1, SRRM2, SRRT, SRSF1, SRSF10, SRSF2, SRSF3, SRSF4, SRSF5, SRSF6, SRSF7, SRSF9, SS18, SS18L1, SSB, SSBP1, SSRP1, ST13, STAG2, STAU1, STAU2, STIP1, STMN1, STMN2, STRAP, STRBP, STT3B, SUB1, SUGP2, SUN2, SUPT16H, SUPT5H, SUPT6H, SURF4, SURF6, SUZ12, SYNCRIP, SYNPO2, SYT1, TAF15, TAGLN2, TARDBP, TARS1, TARS2, TBL1XR1, TBL2, TBL3, TCAF1, TCERG1, TCF12, TCF20, TCF25, TCF4, TCOF1, TCP1, TDRD1, TDRD3, TECR, TERF2, TERF2IP, TFAM, TFAP2B, TFAP4, TFB1M, TFG, TFIP11, TH, THAP11, THOC2, THOC3, THOC5, THOC6, THRAP3, THYN1, TIA1, TIAL1, TJP2, TKT, TMA16, TMED10, TMEM201, TMEM33, TMPO, TNRC6B, TNRC6C, TOMM20, TOP1, TOP2A, TOP2B, TOP3B, TP53, TPI1, TPM4, TPR, TPX2, TRA2A, TRA2B, TRAP1, TRIM2, TRIM21, TRIM25, TRIM27, TRIM28, TRIM3, TRIM67, TRIP12, TRIR, TRMT10C, TRMT112, TRMT1L, TRMT2A, TRMT6, TRMT61A, TRRAP, TRUB2, TSG101, TSLIG2, TSLIG3A, TSLIG3B, TSN, TSNAX, TSPYL5, TSR1, TTN, TUBB, TUBB3, TUBB4B, TUBB6, TUBB8, TUBG1, TUBGCP2, TUFM, TWIST1, TWNK, TXN, TXNDC5, U2AF1, U2AF2, U2SURP, UBA1, UBAP2, UBAP2L, UBTF, UCHL1, UGGT1, UHRF1, UNK, UPF1, UPF2, UPF3B, UQCRC2, USP10, USP11, USP39, USP7, UTP14A, UTP15, UTP18, UTP20, UTP23, UTP3, UTP4, VAPA, VARS1, VCP, VDAC1, VDAC2, VEZF1, VGF, VIM, VIRMA, VPS35, VRK1, WARS1, WBP11, WBP4, WDR11, WDR12, WDR3, WDR33, WDR36, WDR43, WDR46, WDR5, WDR74, WDR76, WDR77, WDR82, WIZ, XAB2, XPO1, XRCC1, XRCC5, XRCC6, XRN2, XTBD1, YARS1, YARS2, YBX1, YLPM1, YTHDC1, YTHDC2, YTHDF1, YTHDF2, YTHDF3, YWHAB, YWHAE, YWHAG, YWHAH, YWHAQ, YWHAZ, YY1, ZC2HC1A, ZC3H11A, ZC3H14, ZC3H15, ZC3H18, ZC3H4, ZC3H7A, ZC3H7B, ZC3H8, ZC3HAV1, ZCCHC17, ZCCHC3, ZCCHC8, ZCCHC9, ZCRB1, ZFP91, ZFR, ZIC2, ZNF143, ZNF207, ZNF22, ZNF326, ZNF358, ZNF384, ZNF48, ZNF512, ZNF598, ZNF608, ZNF609, ZNF629, ZNF638, ZNF768, ZNF771, ZNF787
